Paper: PMC13771714
Gene lists read by software from the paper's tables and supplementary files (Rummagene). Names were converted to human gene symbols, whatever the organism studied; row order is not kept.

Column: v1.xml-Table_1-Protein
Genes (10): MCM7, POLE, RFC3, POLA1, MCM6, MCM5, PCNA, MCM4, LIG1, POLD1
